Paper: PMC9884699
Source: Rummagene, which extracts columns of genes from supplementary tables. Genes are given as human symbols even where the study used another organism, and not in the table's order.

Column: fendo-13-1069741.nxml--Gene_symbol
Caption: have been classified as genetic cause of CHH, whether nCHH, KS, or both ( **Table 2**)  List of genes implicated in CHHLEPLEPRGnRH1GnRHRKISS1KISS1RTAC3TACR3ANOS1HS6ST1PROK2PROKR2SEMA3APLXNA1SEMA7ASEMA3ENSMFCCDC141FEZF1DCCntn1AMHAMHR2NDNFSOX10TUBB3GLCEFGFR1IL17RDFGF17FGF8DUSp6FLRT3sPRY4KLBWDR11IGSF10NR0B1CHD7SOX2
Genes (35): CCDC141 TACR3 FGF8 SOX2 PROKR2 FGF17 KISS1R SEMA3A WDR11 TUBB3 FEZF1 AMH SEMA7A IGSF10 LEPR ANOS1 FLRT3 GLCE SOX10 NR0B1 NSMF KLB KISS1 PROK2 SEMA3E NDNF CHD7 LEP AMHR2 TAC3 HS6ST1 PLXNA1 FGFR1 IL17RD DCC
